Paper: PMC13522792
Gene lists read by software from the paper's tables and supplementary files (Rummagene). Names were converted to human gene symbols, whatever the organism studied; row order is not kept.

Column: mmc1.pdf-4-Unnamed_1; mmc1.pdf-4-Unnamed_2; mmc3.pdf-200-Unnamed_1; mmc3.pdf-200-Unnamed_2
Genes (6): AXL, CCR7, CD163, CD5, SEMA4D, SIGLEC10

Column: mmc1.pdf-4-TRBV27; mmc3.pdf-200-TRBV27
Genes (61): ALOX5AP, ATP8B4, AZU1, CCN2, CD1C, CD36, CDKN1C, CHI3L2, CLEC4C, COL26A1, CTSL, CUX2, DDIT4, FCGR3B, FXYD2, GPX1, GSN, HGF, IKZF2, IRF8, ITGAM, ITM2C, KCNK10, LAMP5, LMNA, LYNX1, LYPD2, LYZ, MPO, MS4A3, MS4A6A, NAIP, NDST3, P3H2, PALM2AKAP2, PARD3, PER1, PEX5L, PPM1N, PPP1R17, PSD3, RAB13, RGL1, RHEX, RNASE1, S100A12, S100A8, S100A9, SAP30, SEMA5A, SHD, STMN1, TMEM176A, TMEM176B, TOX, TSHR, TYMS, VMO1, WDFY4, ZNF385D, ZNF521
